Paper: PMC7409965
Source: Rummagene, which extracts columns of genes from supplementary tables. Genes are given as human symbols even where the study used another organism, and not in the table's order.

Column: jitc-2020-000946supp002.xlsx-Foglio1-Gene
Genes (16): ATR RAD50 FANCC FANCA BRCA1 ATM NOTCH1 NOTCH3 MUTYH MRE11 NOTCH2 BRCA2 CHEK2 RAD54L PALB2 POLE

Column: jitc-2020-000946supp001.xlsx-all_prediction_score_merged-Gene_Name
Genes (25): RAD51B ATR XRCC2 FANCA FANCC CHEK1 BRCA1 CHEK2 RAD50 POLD1 RAD51D RAD51 ATM BRCA2 NOTCH2 MRE11 NOTCH1 RAD54L PALB2 POLE RAD51C NOTCH3 MUTYH RAD52 FANCG
